Paper: PMC8762014
Gene lists read by software from the paper's tables and supplementary files (Rummagene). Names were converted to human gene symbols, whatever the organism studied; row order is not kept.

Column: gutjnl-2020-323703supp002.xlsx-Table_S3-Unnamed_2
Genes (1382): A1BG A3GALT2 AADACL3 ABCA10 ABCA12 ABCA13 ABCA2 ABCA9 ABCG2 ABHD17A ABI3BP ABR ABT1 ABTB2 ACAD11 ACAP3 ACAT2 ACCSL ACD ACOD1 ACP2 ACSL5 ACTN2 ACTRT1 ADAM18 ADAM32 ADAMTS17 ADAMTS18 ADAMTS2 ADAMTSL4 ADARB2 ADCY5 ADGRA1 ADGRB1 ADGRB3 ADGRE2 ADGRL1 ADGRV1 ADRA1A AFAP1 AFDN AFG3L2 AGR2 AHCYL1 AHDC1 AHNAK AHNAK2 AHSG AICDA AKAP11 AKAP6 ALDH6A1 ALDOA ALPI ALPP AMER1 AMER2 AMPH ANK1 ANKAR ANKDD1A ANKRD11 ANKRD17 ANKRD18A ANKRD24 ANKRD34A ANKRD35 ANO1 ANO10 ANO3 ANO6 ANTXR1 ANTXR2 AOX1 AP1AR AP1M1 APBA1 APC APP ARAP2 ARAP3 ARHGAP24 ARHGAP31 ARHGAP36 ARHGAP45 ARHGEF3 ARHGEF7 ARL4D ARL8B ARLN ARMC2 ARMCX4 ARMH3 ARPP21 ARSF ASB13 ASPM ATAD2 ATAD2B ATCAY ATOSA ATP10A ATP13A1 ATP13A4 ATP1A4 ATP8B2 ATXN2L B4GALNT2 B4GALNT4 B4GALT4 BABAM2 BANK1 BANP BAZ2A BBS4 BCAR3 BCL9 BCR BIRC3 BMP6 BOD1L1 BORCS6 BPI BRD10 BRINP1 BSN BTN1A1 BTN2A2 C10orf71 C11orf24 C22orf42 C3 C4A C5AR2 CACNA1A CACNA1E CACNA1G CACNA1S CACNA2D1 CACNG5 CADM2 CADPS CALCOCO2 CALD1 CAMSAP3 CAMTA1 CAP2 CAPN6 CARS2 CASP8AP2 CASS4 CATSPERH CBX8 CCAR1 CCDC116 CCDC120 CCDC136 CCDC142 CCDC150 CCDC180 CCDC185 CCDC57 CCR10 CCSER1 CD109 CD33 CD4 CD6 CDC27 CDC34 CDC40 CDC42BPG CDH10 CDH11 CDH13 CDH2 CDH23 CDH5 CDK11A CDK5 CDK5R2 CDR2L CDS2 CDYL CEACAM18 CEACAM6 CEBPZ CELF2 CELSR2 CELSR3 CENPE CENPF CEP295 CER1 CERK CETN1 CFAP46 CFAP47 CFAP58 CFAP74 CFH CFHR5 CGN CHAT CHD6 CHL1 CHN1 CHRDL1 CHRM5 CHRNA1 CHRNA4 CHRNE CHST4 CHSY3 CIDEC CILP2 CIMAP1B CLCN7 CLDN22 CLEC14A CLGN CLIP1 CMYA5 CNBD2 CNGA3 CNIH3 CNTFR CNTLN CNTN5 CNTNAP2 CNTNAP4 CNTNAP5 CNTRL COA4 COG8 COL11A1 COL14A1 COL22A1 COL24A1 COL25A1 COL2A1 COL3A1 COL4A4 COL4A5 COL5A1 COL6A3 COL6A5 COLEC12 COPE CORIN COX7A2 CP CPA1 CPA4 CPNE8 CPQ CPSF1 CPXM2 CRAT CREBBP CRIP3 CRMP1 CROCC CRTAC1 CRTC3 CSDE1 CSE1L CSF3R CSMD1 CSMD3 CSNK1E CTC1 CTDP1 CTNNA2 CYBC1 CYLD CYP11B2 CYP1B1 CYP2B6 CYP4A22 CYP4B1 CYTH1 DACT1 DAGLA DAGLB DAPK1 DARS1 DBN1 DCAF13 DCAF8 DCAF8L1 DCAF8L2 DCC DCDC1 DCHS1 DCHS2 DCLK1 DCN DCPH1 DCSTAMP DDHD2 DDOST DDX55 DECR2 DEFA5 DEFB110 DENND2C DEPTOR DGCR6 DGKK DGKQ DHCR7 DHH DHX32 DHX35 DIP2A DISP1 DLG2 DLG5 DLGAP4 DMRTA1 DMXL1 DNAH1 DNAH11 DNAH3 DNAH5 DNAH8 DNAJB5 DNAJC11 DNAJC28 DNAJC30 DNMT3A DOCK4 DOP1B DPEP2 DPP3 DPYSL2 DQX1 DRD5 DSCAM DSCAML1 DSP DSPP DTX1 DTX3L DYNC1H1 DYNC2I1 ECE1 ECM1 EEF1B2 EEIG2 EFCAB12 EFS EGFLAM EGFR EIF4G1 EIF4G2 EIF4G3 EIF5B ELAPOR1 ELMOD1 ENGASE ENPEP ENPP2 EP300 EPB41L5 EPHA3 EPHA4 EPHA6 EPHB1 EPHB3 EPN3 EPPK1 EPRS1 EPX ERBB4 ERC2 ERN2 ERP27 ERVV-1 ESF1 ETFB EVA1C EVC EXOSC10 EXT2 EYS F2RL1 FAM110A FAM151B FAM193A FAM222B FAM78A FAM78B FAT4 FBLIM1 FBXW7 FCGBP FDFT1 FER1L5 FES FFAR3 FGF10 FGF9 FILIP1L FKBP5 FKBPL FLACC1 FLG FLNB FLOT2 FLRT3 FLT3 FMNL2 FN1 FNDC1 FNDC11 FOXD4 FOXF2 FOXJ1 FOXL2 FOXP2 FREM1 FREM2 FRG2B FRMD3 FRMD8 FRMPD1 FRMPD4 FRY FSCB FSD2 FSIP2 FUT1 FYN FZD7 FZD8 GAA GABBR2 GABRA2 GABRG1 GADD45A GAL GALE GALNT12 GAPVD1 GAS2L1 GAS2L2 GBP4 GCGR GCK GCNA GDF10 GDPD2 GFPT1 GFRA4 GGA2 GGT7 GID4 GIGYF1 GIMAP8 GJA3 GJB2 GJD3 GLI3 GLOD5 GLRA1 GLT1D1 GMIP GMNN GNB4 GOLGA6L10 GOLGB1 GP5 GPALPP1 GPAM GPANK1 GPATCH2 GPATCH8 GPHN GPR137C GPR139 GPR149 GPR156 GPR17 GPR174 GPR27 GPR50 GPRASP1 GRHPR GRIA4 GRID1 GRIFIN GRIK1 GRIK2 GRIK3 GRIN2A GRIP1 GRK3 GRM1 GRM2 GRM3 GSTT1 GTF2IRD1 GTF3C1 GUCD1 GUCY1A2 GUF1 H1-7 H2BC9 H3C4 HADHA HAO1 HAS2 HAS3 HAVCR1 HCFC1 HDAC7 HDAC9 HECW2 HELZ2 HERC3 HGFAC HID1 HIF1A HIP1R HIVEP2 HK3 HLTF HMCN1 HMCN2 HMGCLL1 HNF1B HNRNPA1 HOMEZ HOOK1 HOXC13 HPCA HR HRNR HSD17B11 HSD17B7 HSPA1L HSPA6 HSPB8 HSPB9 HTR1A HTR2C HTR3D HYAL1 HYCC1 HYDIN IBSP IFFO2 IFIH1 IFNA4 IFT140 IFT46 IGDCC4 IGSF22 IGSF3 IGSF9B IK IL12RB1 IL12RB2 IL17B IL2RB IL37 IMMP2L IMPACT INHA INHBA INSC INSYN1 IRAK4 IRF2BP1 IRS1 IRX1 IRX2 IRX4 IRX5 ISCU ISG20L2 ISLR ISLR2 ISM2 ITGA4 ITGAD ITPRIP ITPRIPL1 JAK2 JAM2 KAT14 KAT6B KCNA3 KCNA4 KCNA6 KCND3 KCNH3 KCNJ1 KCNJ11 KCNJ14 KCNJ3 KCNK17 KCNK7 KCTD16 KDM4D KEL KIAA1210 KIF13B KIF26A KIF5A KIFC2 KIR2DL1 KIR2DL3 KIR3DL2 KLHDC7B KLHL17 KLHL40 KLK14 KMT2B KNTC1 KRAS KRT1 KRT23 KRT6A KRT74 KRT83 KRT84 KRTAP10-5 KRTAP19-3 KRTAP29-1 KRTAP4-6 KRTAP6-2 KSR1 L2HGDH LAMB2 LAMB3 LCE3E LCE6A LGI4 LHCGR LIN7A LINGO2 LIPT1 LMNTD2 LMO3 LONP2 LONRF3 LOXHD1 LOXL4 LRFN2 LRFN5 LRIT1 LRP1B LRP3 LRP4 LRP5 LRRC4B LRRC7 LRRK1 LRRN1 LRTM3 LUZP1 LUZP4 LYN MAB21L1 MADD MAF MAG MAGEA12 MAGEA3 MAGI1 MAP1A MAP2K4 MAP3K10 MAP3K15 MAP3K21 MAP4K2 MAPKAP1 MARCHF1 MARCHF3 MC4R MCF2L MCHR1 MCM8 MCTP1 MDGA1 MDGA2 MED12L MEF2A MEGF11 MEGF8 METTL25B METTL26 METTL27 MFSD6 MFSD6L MGAM MGAM2 MGAT1 MGAT4B MIB1 MICAL1 MICU3 MLIP MMP16 MMP2 MMRN1 MMS19 MN1 MOB3A MOGAT2 MOS MPL MPPED2 MRC2 MRGPRX1 MRGPRX3 MRM1 MROH2B MROH5 MROH8 MRPL11 MTCL1 MTTP MTX2 MUC16 MUC19 MUC20 MUC22 MUC5B MUCL3 MYCT1 MYEOV MYH1 MYH15 MYH3 MYH4 MYH7B MYO15A MYO18B MYO1C MYO3A MYO7A MYOF MYORG N4BP3 NAA60 NALCN NAV2 NBAS NBEA NCALD NCAM1 NCAM2 NCKAP1 NCKAP1L NCOA2 NDP NDST3 NEFH NEFL NELFCD NES NET1 NEURL4 NEXMIF NFKBIZ NHS NID2 NINL NLGN1 NLRP5 NMUR2 NOL8 NOP14 NOS1 NOTCH3 NPAP1 NPBWR1 NPHP4 NPIPB11 NPTX1 NR2C2 NR4A1 NRAP NRAS NRBP1 NRDE2 NSUN6 NTRK2 NTS NTSR1 NUDCD3 NUFIP2 NUMA1 NUP205 NUP210 NUP35 NUP98 NYNRIN OAS3 OBSL1 OCM OLFML2A ONECUT1 OR10H4 OR11H4 OR12D1 OR13F1 OR1I1 OR1J1 OR1K1 OR4C5 OR4L1 OR4M1 OR4N4 OR51A4 OR51G1 OR52H1 OR52L1 OR56A3 OR5B12 OR5D16 OR5H14 OR5V1 OR6C75 OR6J1 OR6M1 OR7C1 OR8H1 OR8K1 OR8K5 OSBPL7 OSGIN1 OSMR OSR1 OTOA OTUD7A OVOL3 PABPC3 PACSIN1 PAK2 PAK3 PAK5 PANO1 PANX2 PAPOLG PAX6 PAX9 PAXBP1 PCDH15 PCDH18 PCDH7 PCDH8 PCDH9 PCDHA1 PCDHA2 PCDHA3 PCDHA4 PCDHA8 PCDHB11 PCDHB12 PCDHB16 PCDHB2 PCDHB6 PCDHB7 PCDHB8 PCDHGA10 PCDHGA12 PCDHGA2 PCDHGA7 PCDHGB2 PCDHGB7 PCK2 PCLO PCNT PCNX4 PCYOX1L PDE4DIP PDHA2 PDZRN3 PDZRN4 PEG3 PEX5L PEX6 PFAS PFDN6 PGGHG PGK2 PGR PHACTR1 PHC1 PHF10 PHF21B PHLDA1 PHLDB2 PI4KA PIDD1 PIEZO1 PIGR PIK3C2G PIK3CA PIP5K1B PIWIL4 PKD1 PKHD1 PLD3 PLEKHG2 PLEKHG3 PLIN4 PLK2 PLSCR5 PLXNB2 PLXNB3 PMFBP1 PML PNKD PNLIPRP3 PNPLA7 POFUT1 POLE POLM POLQ POLR1C POM121L12 POMT1 POTEB POU4F2 PPFIA2 PPIL2 PPIP5K1 PPP1R10 PPP1R3A PPP1R3F PPP1R9A PPP2R2B PPP4R3A PPT2 PRB1 PRDM11 PRDM5 PRDM6 PRDM7 PRDM9 PREPL PRG2 PRKCSH PRKG2 PRR16 PRR32 PRRC2A PRUNE2 PSD PSG1 PSKH2 PSTK PTCHD3 PTCHD4 PTGR1 PTK2B PTPN6 PTPRG PTPRQ PTPRT PTPRZ1 PXDN PXDNL QSER1 RAB11FIP3 RAB18 RAB3IL1 RABGAP1 RAD51AP1 RADIL RAET1G RANBP1 RANBP2 RANBP3L RANBP6 RASGRF1 RASGRF2 RASL11B RASSF4 RASSF7 RBM12B RBM15B RBM20 RBM33 RBMS2 RBMXL3 RBP5 RDH8 REDIC1 RELCH REM1 RETSAT RGCC RGMA RGPD4 RGS6 RHBDF2 RHCE RHD RHOBTB2 RIC1 RICTOR RIMKLB RIMS1 RIN3 RIPOR1 RIPOR3 RLIM RNF112 RNF123 RNF213 RNFT2 RNMT ROBO3 ROCK1 ROS1 RP1 RPAP1 RPL14 RPS6KA2 RSPH6A RSPO3 RTEL1 RTL5 RTN2 RTTN RUNDC3A RUNX1 RUNX3 RXFP3 RYR1 SACK1F SACS SAFB2 SAMD3 SAMD4A SCAF1 SCAF4 SCAND3 SCLT1 SCN3A SCNN1B SCUBE2 SDC1 SDHAF2 SDK1 SDS SEC14L1 SEMA3B SEMA5A SEMA6B SEMG1 SERPINA1 SERPINA5 SERPINB12 SERPINB4 SESN1 SETD1A SGSH SHANK2 SHCBP1L SHROOM2 SIGLEC1 SIGLEC6 SIPA1L2 SIPA1L3 SIRT5 SIX6 SLAIN2 SLC12A3 SLC12A6 SLC13A3 SLC13A5 SLC16A10 SLC16A7 SLC17A1 SLC17A2 SLC17A3 SLC1A1 SLC22A12 SLC22A16 SLC22A8 SLC24A2 SLC25A39 SLC27A2 SLC27A4 SLC2A10 SLC30A6 SLC34A1 SLC34A3 SLC35F1 SLC35G4 SLC35H1 SLC45A1 SLC49A3 SLC4A2 SLC4A3 SLC4A8 SLC5A2 SLC61A1 SLC6A1 SLC6A13 SLC6A19 SLC6A6 SLC9A4 SLC9B1 SLCO1B3 SLCO4C1 SLFN5 SLIRP SLIT1 SLIT3 SLITRK5 SMAD4 SMC5 SMOC2 SMYD4 SNAI1 SNAI3 SNAPC5 SNPH SNTG2 SNX20 SNX27 SOAT2 SORCS3 SORL1 SOX7 SOX9 SP140L SPARC SPATA19 SPATA31D1 SPDYE18 SPEN SPESP1 SPIDR SPIN3 SPNS3 SPRED3 SPSB4 SPTB SPTBN4 SRGAP3 SRRM2 SSH1 SSTR1 SSTR2 SSTR4 ST18 ST6GALNAC5 STAB2 STAM2 STAT1 STAT4 STAT5A STING1 STXBP1 SUCO SUGP1 SUMF1 SUPT20H SVEP1 SVIL SYCP2 SYN2 SYNE1 SYNE2 SYNGAP1 SYT12 SZT2 TAAR2 TACO1 TACR3 TADA2B TANC1 TANK TAOK3 TARP TBC1D14 TBC1D26 TBC1D28 TBC1D2B TBC1D8B TBC1D9 TBKBP1 TBX15 TBX19 TBX22 TCEAL4 TCF7L2 TCHH TDRD15 TDRD3 TECPR1 TEKT2 TENM1 TENM2 TERF2 TESK1 TEX11 TEX13A TEX13C TFEB TG TGFBR3L THEMIS THRAP3 TIAM1 TJP1 TKTL2 TLE6 TLL1 TM4SF5 TMEM147 TMEM200C TMEM250 TMEM67 TMPPE TMTC4 TNFAIP6 TNFRSF11B TNFRSF8 TNS1 TOP3A TOP3B TOX TOX2 TP53 TP53INP1 TP53INP2 TPH1 TPRKB TPTE TPTE2 TRAF3 TRAIP TRAPPC10 TRHDE TRIM35 TRIM51 TRIM66 TRIM67 TRIM7 TRIM71 TRIML1 TRIML2 TRMT10B TRNT1 TRO TRPC1 TRPC4 TRPM2 TRPM3 TRPM7 TRPS1 TSC2 TSGA13 TSPAN32 TSPOAP1 TSSK1B TSSK3 TTI2 TTLL4 TTLL6 TTN TUBB3 TUBGCP4 TXLNA TXNDC17 UBA1 UBA7 UBD UBE3B UBR5 UGT2A3 ULK4 UNC13A UNC13C UNCX UQCR10 UROC1 USH1G USP14 USP19 USP34 USP43 USP48 USP54 USP6 UTF1 UTRN VAMP1 VAMP2 VEZT VPS29 VPS39 VPS51 VPS72 VPS9D1 VWA7 VWDE WAC WDR18 WDR45B WDR64 WDR81 WDR86 WDR97 WNK2 WNT6 WWC3 WWP1 WWP2 XIRP2 XKR4 XKR6 XPR1 YAP1 YEATS2 YIF1B ZAN ZAR1L ZBED6 ZBED8L ZBTB16 ZBTB41 ZBTB7C ZC3H11D ZCWPW1 ZDHHC17 ZFP28 ZFP36L2 ZFP91 ZFPM2 ZFYVE28 ZHX2 ZIC3 ZMYND11 ZNF10 ZNF101 ZNF208 ZNF234 ZNF250 ZNF273 ZNF292 ZNF347 ZNF35 ZNF358 ZNF382 ZNF395 ZNF432 ZNF469 ZNF493 ZNF503 ZNF536 ZNF541 ZNF547 ZNF569 ZNF585B ZNF613 ZNF653 ZNF654 ZNF680 ZNF687 ZNF689 ZNF717 ZNF76 ZNF776 ZNF831 ZNF835 ZNF90 ZNF98 ZSCAN10 ZSCAN4 ZSWIM5
